Paper: PMC7906465
Source: Rummagene, which extracts columns of genes from supplementary tables. Genes are given as human symbols even where the study used another organism, and not in the table's order.

Column: pgen.1009387.s002.xlsx-sgRNAs_for_validation-Gene
Caption: in the screen, namely the respective guide RNAs from the Brunello genome-wide knock-out library[30] (**S2 Table**)  List of guide RNAs used for hit validation.The table shows sgRNA sequences used for gene knock-out during hit validation. Additionally, it includes the overhangs used for cloning into vectors and final oligonucleotides.(XLSX)  Click here for additional data file
Genes (40): SLC35A1 CDC50A B4GALT5 SLC35B2 LTAP1 XYLT2 EXT2 DHCR24 LDLR CD59 NDST1 GANAB SPPL3 TM9SF2 LDLRAP1 UGCG SREBF2 SLC35A2 SSR2 TMEM208 PIGA PDCD10 B3GALT6 SND1 EXT1 SSR3 UGP2 MPDU1 MOGS MGAT1 UXS1 GALE SQLE SPRING1 SSR1 ADIPOR2 B4GALT7 PMM2 HTT PRKCSH
